Gene lists read by software from the paper's tables and supplementary files (Rummagene). Names were converted to human gene symbols, whatever the organism studied; row order is not kept.

Genes (11): BRAF, HRAS, KRAS, LZTR1, MAP2K1, NRAS, PTPN11, RAF1, SHOC2, SOS1, SOS2
Column: 431_2026_6764_MOESM1_ESM.docx-0-Gene

Paper: PMC12830400
